Paper: PMC12765945
Source: Rummagene, which extracts columns of genes from supplementary tables. Genes are given as human symbols even where the study used another organism, and not in the table's order.

Column: mmc3.xlsx-PC9-Supplementary_Table_S3_IPA_upstream_analysis
Genes (1373): A2M AAMDC AATF ABCB4 ABCB6 ABCB7 ABCC1 ABL1 ABL2 ACER3 ACKR2 ACKR3 ACLY ACO1 ACOX1 ACSL4 ACSS2 ACTB ACTL6A ACVR1C ADAMTS18 ADAR ADCY5 ADGRE2 ADRA1A ADRA1B ADRA1D ADRB1 AGA AGRN AGT AHI1 AHR AHSG AIFM1 AIMP2 AK4 AKR1B1 AKT1 AKT3 ALKBH5 AMBRA1 AMER1 ANGPT1 ANGPT2 ANKRD1 ANO1 ANXA7 APBA1 APC APC2 APLP2 APOC1 APOE APP AQP1 AR AREG ARG1 ARHGAP21 ARHGAP31 ARHGDIG ARID1A ARID2 ARID3A ARID4A ARID4B ARL4D ARNT ASPH ATF3 ATF4 ATG5 ATIC ATM ATN1 ATP2A1 ATP5IF1 ATP5PO ATP6V1C2 ATP8B1 ATXN1 AURKA AURKB AVL9 AXIN1 AXIN2 AZGP1 BACH1 BAG1 BAG3 BAHCC1 BAK1 BAP1 BARD1 BAX BCAS2 BCL6 BCOR BHLHE40 BID BIRC2 BIRC5 BIRC7 BLACAT1 BMAL1 BMI1 BMP10 BMP2 BMP6 BMP7 BMPR2 BNIP3L BOK BOP1 BPIFB1 BRAF BRCA1 BRD4 BRD7 BSG BTG1 BTG2 BTK BTNL2 CA9 CAB39L CACYBP CALCA CALCR CAPN3 CAPN6 CARD9 CARM1 CASP3 CASR CAVIN1 CAVIN3 CBLB CBX3 CBX5 CCN3 CCN4 CCN5 CCNA2 CCND1 CCND3 CCNE1 CCNK CCR1 CCR2 CD200R1 CD24 CD276 CD28 CD38 CD3E CD40 CD40LG CD44 CD53 CDC25A CDC73 CDCA2 CDCP1 CDH1 CDH2 CDH4 CDH5 CDK1 CDK12 CDK19 CDK2 CDK2AP1 CDK4 CDK5 CDK6 CDK9 CDKN1A CDKN1B CDKN2A CDKN2B CDX2 CEBPA CEBPB CEBPD CEBPE CELF1 CEMIP CENPF CENPL CENPN CENPX CERS2 CERS3 CERS4 CERS5 CFL1 CFLAR CHCHD10 CHD8 CHEK1 CHEK2 CHI3L1 CHRM1 CHRNA3 CHUK CIB1 CIC CIDEC CIP2A CITED2 CKAP2L CKS1B CKS2 CLCA2 CLDN2 CLDN7 CLEC4A CLK3 CLOCK CLPB CLPP CLUH CNGA3 CNOT12 CNOT6L CNOT7 CNTNAP4 COL18A1 COL4A3 COL5A1 COL9A1 COLGALT1 COLQ COMMD1 COP1 COPS5 COPS8 COXFA4 CPT1B CRABP2 CRBN CREB1 CREB3L1 CREBBP CRH CSF1 CSF2 CSF3 CSF3R CSNK1A1 CSNK2A1 CSNK2A2 CST5 CSTB CTBP1 CTBP2 CTDNEP1 CTH CTNNB1 CTNNBIP1 CTSS CUEDC2 CUL1 CUL3 CUL4B CUX1 CX3CL1 CX3CR1 CXCL10 CXCL12 CXCR1 CXCR2 CYB561A3 CYP1A1 CYP1A2 CYP1B1 CYP24A1 CYP2J2 CYRIA CYSLTR1 DAB2IP DACT1 DACT3 DAXX DBT DCDC2 DCN DDB1 DDIT3 DDX17 DDX24 DDX5 DEK DENND1A DENR DES DESI2 DHCR24 DIABLO DKK1 DMP1 DMTF1 DNAH8 DNAJB6 DNASE2 DNMT1 DNMT3A DOCK8 DPY30 DRAP1 DRC2 DSC2 DSCAM DSCAML1 DSG2 DUSP5 DVL1 DVL3 DYRK1A DYSF E2F1 E2F2 E2F3 E2F4 E2F5 E2F6 E2F7 E2F8 E4F1 EDN1 EDN3 EEF2K EFNA1 EFNA2 EFNA3 EFNA4 EFNA5 EGF EGFR EGR1 EGR3 EHF EHHADH EHMT1 EHMT2 EIF2AK2 EIF2AK3 EIF2S1 EIF3E EIF3F EIF3M EIF4A1 EIF4E EIF4EBP1 EIF4G1 EIF6 ELAVL1 ELF5 ELK1 ELL2 EMP2 ENO1 EP300 EP400 EPAS1 EPM2A EPO ERBB2 ERBB3 ERBB4 ERF ERG ERN1 ERN2 ESR1 ESR2 ESRP1 ESRRA ETS1 ETV3 ETV4 ETV5 ETV6 ETV7 EWSR1 EXO1 EZH2 EZR F2 F2R FADD FAIM2 FAM117B FAM3B FAS FASN FBXL16 FBXO2 FBXO22 FBXO32 FBXW7 FCGR2A FCHSD2 FGF2 FGF21 FGF4 FGF7 FGF8 FGFR1 FGFR2 FGFR3 FGFR4 FH FHL1 FICD FLCN FLI1 FLT1 FLT3 FN1 FOLR1 FOS FOXA1 FOXA2 FOXC1 FOXF1 FOXF2 FOXM1 FOXO1 FOXO3 FOXO4 FOXP3 FOXR1 FRAT1 FREM2 FST FSTL1 FTO FUS FUT8 FXN FZD4 FZD7 FZD8 FZD9 G0S2 GABARAP GABARAPL1 GABARAPL2 GADD45GIP1 GALNT2 GALR2 GAPDH GAS6 GAST GATA1 GATA4 GCDH GCG GCLM GCN1 GDF2 GFER GFI1 GFI1B GGA1 GGA3 GJA8 GLI1 GLI2 GLIS1 GLS GMNC GNA12 GNB1 GNB2 GNL1 GNL2 GON4L GPAT4 GPBAR1 GPER1 GPNMB GPR151 GPR174 GPR183 GPX2 GRB2 GRM1 GRN GRP GRPR GSDMB GSK3B GSTO1 GTF2H4 GTF2IRD1 H1-2 H1-6 H2AX H2AZ1 H2BC17 HAS2 HAX1 HBEGF HDAC1 HDAC3 HDAC5 HDAC7 HELLS HEMK2 HEXIM1 HFE HGF HIC1 HIF1A HIPK2 HJURP HLX HMG20A HNF1A HNF1B HNF4A HNRNPA2B1 HNRNPAB HNRNPH1 HNRNPK HOXA10 HOXA11 HOXA9 HOXB4 HOXD10 HOXD12 HR HRAS HSD17B12 HSF1 HSF2 HSPA5 HSPA9 HSPB8 HTT HUS1 HUWE1 HYAL1 ID2 ID3 ID4 IDH1 IER3 IFI16 IFITM1 IFNA14 IFNA2 IFNB1 IFNG IFNL1 IFNL4 IGBP1 IGF1 IGF1R IGF2 IGF2R IGFBP1 IGFBP2 IGFBP5 IGFBP7 IGL IKBKB IKZF1 IKZF3 IL10 IL10RA IL13 IL15 IL1A IL1B IL1R1 IL1RN IL2 IL21 IL24 IL27RA IL3 IL33 IL4 IL5 IL6 ILK IMMP2L IMMT ING1 ING5 INHA INS INSR IPMK IREB2 IRF1 IRF2 IRF2BP2 IRF3 IRF7 IRF8 IRF9 IRGM ISG15 ISLR ITCH ITGA6 ITGAV ITGB1 ITGB8 ITM2B JUN JUNB JUP KAT2A KAT2B KAT5 KAT6A KCND2 KCNJ2 KDM1A KDM2B KDM3B KDM4B KDM4D KDM5A KDM5B KDM8 KIT KITLG KLF1 KLF15 KLF3 KLF4 KLF5 KLF6 KLF7 KLK4 KLK6 KMT2D KRAS KRT14 KRT17 LACTB LAMA4 LAMB1 LAMP2 LAMTOR1 LAMTOR5 LAS1L LASP1 LATS1 LATS2 LCK LCN2 LCOR LDB1 LDHB LDLR LEF1 LEP LEPR LGALS3 LGMN LHCGR LIMS1 LIN28A LIN9 LLGL2 LMNA LMO2 LONP1 LRIG1 LRP2 LRP6 LRRFIP2 LSM1 LSP1 LTA LTBR MACROH2A1 MAGEA11 MAGEB2 MAP1LC3B MAP1S MAP2K1 MAP2K2 MAP2K3 MAP2K4 MAP2K7 MAP3K11 MAP3K8 MAP4K1 MAP4K4 MAPK1 MAPK10 MAPK14 MAPK3 MAPK8 MAPK9 MAPT MARK2 MASTL MAVS MAX MBD2 MBNL3 MCF2 MCM2 MCM3 MCM4 MCM7 MCPH1 MCRS1 MDM2 MDM4 ME1 MED1 MED13 MED13L MED6 MEF2A MEF2D MELK MEN1 MET METTL1 METTL21C METTL3 METTL4 MEX3A MFAP5 MFN1 MGA MGAT1 MICAL1 MIF MITF MKI67 MMP1 MMP8 MMUT MNAT1 MNT MOS MPC1 MRAS MRTFA MRTFB MST1R MSTN MTA3 MTBP MTDH MTHFD2 MTHFR MTM1 MTNR1A MTNR1B MTOR MTSS1 MUC4 MXD1 MXI1 MYB MYBL2 MYC MYCBP MYCL MYCN MYCT1 MYL2 MYLK MYO1B MYO6 MYOC MYOD1 NACC1 NAE1 NAMPT NAT8 NCAM1 NCAPD3 NCOA1 NCOA3 NCOA4 NCOR1 NDRG1 NDRG3 NDUFA13 NEDD4 NEK2 NEK4 NELFCD NELFE NEU2 NF2 NFASC NFATC2 NFE2L2 NFIB NFKB1 NFKBIA NFU1 NFYA NFYB NGEF NGF NGFR NGLY1 NKX2-3 NME1 NME3 NMU NONO NOP2 NOSIP NOTCH1 NOTCH3 NOX4 NPC1 NPM1 NPPA NQO1 NR0B2 NR1H3 NR2F1 NR3C1 NR4A1 NR5A1 NRAS NRBP2 NRG1 NRG2 NSD2 NSUN6 NTRK2 NTSR2 NUAK1 NUDT16L1 NUMB NUMBL NUPR1 OBSCN OGA OGT OMA1 ONECUT1 ORC1 ORC2 OSM OVOL2 PACS1 PAEP PAF1 PAGR1 PAK1 PARP3 PARP9 PAWR PAX1 PAX3 PAX5 PAX6 PAX8 PAXIP1 PBRM1 PCBP1 PCBP2 PCDH11Y PCGF2 PCLAF PDCD10 PDCD4 PDGFRA PDK1 PDLIM2 PDX1 PELP1 PERM1 PEX5 PGR PHB1 PHF10 PHF12 PIAS1 PIAS2 PIERCE1 PIK3CA PIK3CD PIM1 PIWIL2 PIWIL4 PKD1 PKM PLA2R1 PLAC8 PLAG1 PLAUR PLCD4 PLCG2 PLD1 PLG PLK1 PLK3 PLPP3 PML PNN POLR2A POU4F1 POU5F1 PPARA PPARG PPARGC1A PPARGC1B PPOX PPP1R13B PPP1R13L PPP1R1B PPP2CA PPP2R5A PPP3CA PRAME PRDM1 PRDM4 PRELP PREX1 PRKAA2 PRKAG3 PRKCA PRKCD PRKCE PRKCG PRKCI PRKCZ PRKDC PRKN PRL PRMT5 PRMT7 PRNP PROP1 PRR11 PSAP PSEN1 PSEN2 PSMB11 PSMD10 PSME3 PTAFR PTBP1 PTEN PTGER2 PTGER4 PTGS2 PTH PTHLH PTK7 PTN PTP4A1 PTP4A3 PTPMT1 PTPN13 PTPN3 PTPRR PTTG1 PUF60 PUM1 PXDN RAB1B RAB4A RABL6 RAC1 RAC2 RACK1 RAD21 RAD21L1 RAD9A RAE1 RAF1 RANBP2 RANBP3L RAP1GDS1 RAPGEF4 RARA RARB RASSF1 RASSF10 RASSF3 RASSF5 RASSF8 RB1 RBBP8 RBCK1 RBL1 RBL2 RBM17 RBM20 RBM5 RBMS3 RBPJ RBX1 RCAN1 REL RELA RET RFX7 RGS19 RGS2 RGS20 RHEB RHO RHOA RHOBTB2 RHOC RHOH RHOJ RIGI RILP RIPK2 RIPK4 RNASEH2A RNASEH2B RNF126 RNF146 RNF181 RNF187 RNF34 RNF5 RNH1 ROCK1 ROR1 ROR2 RORA RORC RPL11 RPL15 RPL23A RPS11 RPS15 RPS19 RPS20 RPS6KB2 RPSA RRAS2 RRM2 RRP15 RRP1B RTN3 RUNX1 RUNX3 RUVBL1 RXRA RYBP RYR1 S100A6 S100A7 S100A8 S100A9 S100P SACK1A SAFB SAFB2 SALL4 SAMSN1 SAPCD2 SAT1 SATB1 SCAP SCD SELENOH SENP1 SENP3 SERPINA6 SERPINB3 SERPINB7 SERPINF1 SERTAD2 SETD2 SF1 SFN SFRP1 SFTPA1 SFTPA2 SGCD SGPL1 SGPP2 SH2B3 SHC1 SHH SIAH1 SIAH2 SIGLEC8 SIN3A SIN3B SIRT1 SIRT2 SIRT5 SIRT6 SIX1 SIX2 SKIC2 SLC13A1 SLC13A5 SLC15A4 SLC22A5 SLC25A4 SLC27A2 SLC29A1 SLC2A3 SLC30A5 SLC30A7 SLC39A13 SLC39A8 SLC52A1 SLC7A11 SMAD4 SMARCA4 SMARCB1 SMARCD1 SMARCE1 SMC1B SMO SMOC2 SMYD1 SNAI1 SNAI2 SNCA SND1 SNRK SNRPB SNX6 SOCS7 SOD1 SORL1 SOST SOX10 SOX11 SOX17 SOX2 SOX6 SOX7 SP1 SP100 SP110 SP2 SP3 SPARC SPDEF SPHK1 SPI1 SPP1 SPRY1 SPRY2 SPTBN1 SPZ1 SRC SRD5A1 SREBF1 SRF SRPK1 SRSF1 SRSF2 SRSF3 SS18 SSBP2 ST6GAL1 STAG2 STAG3 STAT1 STAT2 STAT3 STAT4 STAT5B STAT6 STING1 STK11 STK24 STOX1 STUB1 STX18 SUCNR1 SULT1E1 SULT2B1 SUMO3 SUV39H1 SUZ12 SYCP3 SYVN1 TAB1 TAF4 TAFAZZIN TAL1 TASL TASP1 TBX2 TBX3 TCF12 TCF3 TCF4 TCF7L2 TCOF1 TEAD1 TEAD3 TERT TET2 TET3 TFAP2A TFAP2C TFAP4 TFDP1 TFEB TFRC TGFA TGFB1 TGFB3 TGFBR2 TGIF2 TGM2 TGS1 THAP11 THBS2 THOC1 THOC5 THRA THRB THY1 TIA1 TICAM1 TIFA TIMP3 TIMP4 TLE3 TLE6 TMBIM6 TNF TNFRSF4 TNFRSF9 TNFSF11 TNFSF13 TNFSF13B TNFSF14 TNRC6A TOB1 TOP1 TOPBP1 TOR1AIP1 TOX TP53 TP63 TP73 TPH1 TRAF3IP2 TRAF3IP3 TRAF4 TRAP1 TRAPPC1 TREM1 TREM2 TRERF1 TREX1 TRIB1 TRIB3 TRIM2 TRIM24 TRPC4AP TRPM2 TRPM8 TRPS1 TRPV2 TRRAP TSC1 TSC2 TSHZ3 TSPYL5 TTYH3 TUBB4A TUG1 TWIST1 TXNIP TYMS UACA UBAP1 UBE2E2 UBR1 UBR5 UCHL1 UCN UCP1 UHRF2 UPF1 UPP1 UQCC3 USP1 USP11 USP14 USP18 USP19 USP22 USP28 USP29 USP36 USP42 USP7 USP8 USP9X UTP18 UTRN UXT VCAN VCP VDR VEGFA VGLL3 VHL VIM WASHC1 WBP11 WBP2 WDR5 WNT1 WNT16 WNT2 WNT2B WNT3A WNT5A WT1 WTAP XAF1 XBP1 XPO1 YAP1 YARS2 YBX1 YBX3 YOD1 YTHDC1 YWHAQ YY1 ZBTB10 ZBTB16 ZBTB17 ZBTB33 ZBTB7A ZBTB7B ZC3H11A ZC3H12A ZEB1 ZEB2 ZFP36 ZFP91 ZFPM1 ZHX2 ZMIZ2 ZMPSTE24 ZNF100 ZNF217 ZNF254 ZNF429 ZNF43 ZNF431 ZNF507 ZNF528 ZNF665 ZNF708 ZNF768 ZNF85 ZNF91

Column: mmc3.xlsx-HCC827-Supplementary_Table_S3_IPA_upstream_analysis
Genes (1267): ABCB7 ABL1 ABL2 ACE ACKR2 ACLY ACO1 ACOX1 ACSL4 ACTB ACTL6A ACTR2 ACVR1C ACVRL1 ADA ADAM17 ADAMTS12 ADCY5 ADCYAP1 ADORA2A ADRA2B AGRN AGT AGTRAP AHR AIFM1 AK4 AKAP12 AKR1B1 AKT1 ALDOA ALKBH5 ALOX5 ANGPT2 ANGPTL2 ANGPTL3 ANTXR2 APBA1 APC APC2 APH1A APOC3 APOE APOL1 APP AQP1 AR AREG ARF1 ARHGAP21 ARHGAP31 ARHGAP4 ARHGDIG ARID1A ARID2 ARID3A ARL4D ARNT ARNT2 ARRB2 ARSA ATAD2 ATF3 ATF4 ATF6 ATG7 ATM ATN1 ATP5IF1 ATP6V1C2 ATP7B ATP8A2 ATP8B1 ATXN1 AURKA AURKB AZGP1 BACH1 BAK1 BANP BAP1 BAX BCL2L1 BCL6 BCOR BHLHE40 BID BIN1 BIRC2 BIRC7 BLACAT1 BLOC1S5 BMI1 BMP2 BMP6 BMP7 BMPR2 BNIP3L BPIFB1 BRAF BRCA1 BRD4 BRMS1 BTG2 BTK BTNL2 C5 C7 C9 CA9 CAB39L CACNA1C CAMP CAPN6 CARD9 CARM1 CASP4 CASP8 CASR CAV1 CAVIN3 CBL CBX5 CBX7 CCDC50 CCN1 CCN5 CCNA2 CCND1 CCND3 CCNE1 CCNK CD200R1 CD24 CD276 CD28 CD300LF CD38 CD3E CD40 CD40LG CD5 CDC25A CDC6 CDH1 CDH11 CDH16 CDK1 CDK12 CDK2 CDK4 CDK5 CDK6 CDK9 CDKN1A CDKN1C CDKN2A CDKN2B CEBPA CEBPB CEBPD CENPF CENPN CERK CERS3 CERS4 CERS5 CFLAR CGA CGAS CHCHD10 CHCHD4 CHD1 CHD3 CHD8 CHEK1 CHFR CHI3L1 CHRM4 CHUK CIB1 CIB2 CIC CINP CIRBP CITED2 CKAP2L CKS1B CKS2 CLCN1 CLDN4 CLDN5 CLDN6 CLDN7 CLEC11A CLEC4E CLOCK CLPB CLPP CLU CLUH CNTFR CNTN1 COL18A1 COMMD1 COP1 COPS5 COXFA4 CPT1B CRABP2 CREBBP CRH CRK CSF1 CSF2 CSF3 CSNK1A1 CSNK2A1 CSNK2A2 CSNK2B CST5 CTBP2 CTNNAL1 CTNNB1 CTNNBIP1 CTNND1 CTSB CUEDC2 CUL4B CUX1 CXADR CXCL12 CXCL2 CXCL8 CXCR1 CXXC4 CYB561A3 CYGB CYP1A1 CYP1A2 CYP24A1 CYP4V2 CYSLTR1 DAB2IP DAPK3 DCK DDB2 DDIT3 DDIT4 DDX5 DEPTOR DES DIABLO DIDO1 DLC1 DNAJB4 DNMT1 DOCK8 DPH1 DPY30 DRAP1 DRD2 DSP DSTYK DUSP1 DVL3 DYRK1A DYSF E2F1 E2F2 E2F3 E2F4 E2F5 E2F6 E2F7 E2F8 E4F1 ECE1 EDN1 EDN3 EFNA1 EFNA2 EFNA3 EFNA4 EFNA5 EGF EGFR EGR1 EGR3 EHD1 EHD2 EHHADH EHMT1 EIF2AK2 EIF2AK3 EIF3E EIF4E EIF4G1 EIF4H EIF6 ELAVL1 ELF3 ELK1 ELK4 ELL2 ELOVL2 ELP3 EMP2 EP300 EP400 EPAS1 EPCAM EPHA2 EPM2A EPO ERBB2 ERBB3 ERBB4 ERC1 ERG ERN1 ERO1A ERVW-1 ESR1 ESR2 ESRP1 ESRRA ETV1 ETV3 ETV4 ETV5 ETV6 ETV7 EWSR1 EZH2 F13B F2 F2R F2RL1 F7 FABP3 FADD FAM168A FAM177A1 FAM3B FAS FBXL20 FBXL4 FBXO31 FBXO44 FBXW7 FCGR2A FGF2 FGF4 FGF8 FGFR1 FGFR3 FGFR4 FICD FLCN FLII FLT1 FN1 FOLR1 FOS FOXC1 FOXF1 FOXF2 FOXM1 FOXO1 FOXO3 FOXO4 FOXP3 FST FSTL1 FTMT FUS FZD7 FZD8 G0S2 GABARAP GABARAPL1 GABARAPL2 GADD45A GADD45GIP1 GAL3ST1 GALNS GALNT6 GALR1 GATA1 GATA4 GATAD2B GCK GCN1 GDF11 GDF9 GDNF GFER GH1 GIMAP1-GIMAP5 GLI1 GLRX GNA13 GNA14 GNAQ GNB1 GNB2 GON4L GPD1 GPD1L GPER1 GPI GPR3 GPX8 GRM1 GRN GSDMB GSK3B GSTA4 GSTO1 H1-2 H1-6 H2AX H2AZ1 H2BC17 HAS1 HAVCR1 HAX1 HBEGF HBP1 HCAR1 HDAC1 HDAC2 HDAC3 HDAC4 HDAC5 HDAC7 HECTD2 HELLS HEMK2 HEXIM1 HGF HHEX HIC1 HIF1A HINFP HIVEP1 HJURP HLX HMGA1 HMOX1 HNF1A HNF1B HNF4A HNF4G HNRNPA2B1 HNRNPAB HNRNPH1 HOXA13 HOXA5 HOXA9 HOXD10 HOXD12 HOXD8 HOXD9 HRAS HSD17B12 HSD17B4 HSF1 HSF2 HSP90AA1 HSPA5 HSPA8 HSPA9 HSPB1 HSPB8 HTT HYAL1 ICMT ID2 ID3 ID4 IDH2 IFI16 IFI30 IFIH1 IFITM1 IFITM3 IFNA10 IFNA14 IFNA16 IFNA17 IFNA2 IFNA21 IFNA4 IFNA5 IFNA6 IFNA7 IFNA8 IFNB1 IFNE IFNG IFNGR1 IFNL1 IFNL3 IFNL4 IFNLR1 IFRD1 IFT88 IGBP1 IGF1 IGF1R IGF2 IGFBP2 IKBIP IKBKB IKBKE IKBKG IKZF1 IKZF3 IL10 IL15 IL17A IL17F IL17RA IL18 IL1A IL1B IL1R1 IL1RN IL2 IL21 IL27 IL3 IL32 IL33 IL36A IL36B IL36G IL36R IL37 IL4 IL5 IL6 ILF3 IMMT INHA INHBA INS INSR IPMK IRAK1 IRAK4 IREB2 IRF1 IRF2 IRF2BP2 IRF3 IRF4 IRF5 IRF7 IRF9 IRGM ISG15 ISL1 ISLR ITCH ITGA6 ITGAV ITGB3 JAG1 JAG2 JAK1 JAM3 JMJD6 JUN JUNB JUND KAT2A KAT2B KAT5 KAT6A KCNJ2 KCTD9 KDM1A KDM2B KDM3B KDM4A KDM4B KDM5A KDM5B KDM8 KIF18B KIF23 KIF3A KITLG KLF1 KLF15 KLF2 KLF3 KLF4 KLF5 KLF6 KLF8 KLHL21 KLK4 KLK6 KMT2E KRAS KRT10 KRT14 KRT17 KRT8 LACTB LAMA4 LAMP2 LAMTOR5 LARP1 LAS1L LASP1 LATS1 LATS2 LCN2 LCOR LDB1 LDHB LDLR LEP LEPR LGALS1 LGALS3 LGALS8 LGR4 LGR5 LIF LIMS1 LIMS2 LIN28A LIN9 LLGL2 LMNA LMNB1 LMO2 LONP1 LRP1 LRP6 LRRC26 LSM1 MACROH2A1 MAFB MAFG MAGEA11 MAP2K1 MAP2K3 MAP2K5 MAP2K6 MAP3K10 MAP3K11 MAP3K14 MAP4K4 MAPK1 MAPK10 MAPK14 MAPK8 MAPK9 MAPKAP1 MAPT MARCHF3 MASTL MAVS MAX MBD2 MBD4 MBTD1 MCAM MCM7 MCPH1 MDM2 MED1 MED12 MED6 MEF2D MEIS2 MEN1 MEOX2 MET METTL1 MFAP5 MFN1 MGA MGAT1 MITF MLH1 MME MMP1 MMP11 MMP12 MMP8 MNT MNX1 MOS MRAS MRGPRX3 MRTFA MRTFB MTA1 MTDH MTM1 MTO1 MTOR MUC1 MUC16 MUC3A MXD1 MXI1 MYB MYBL2 MYBPC3 MYC MYCBP MYCL MYCN MYD88 MYL2 MYO1B MYOD1 NACC1 NAE1 NAMPT NBEAL2 NCAM1 NCOA1 NCOA3 NCOA4 NDRG1 NDRG3 NDST1 NDUFA13 NDUFB2 NEDD4 NEDD9 NEUROG1 NEUROG3 NF1 NF2 NFAT5 NFE2L2 NFIC NFKB1 NFKBIA NFU1 NFYA NFYB NGEF NGF NGFR NGLY1 NHERF1 NHLRC1 NKX2-3 NKX3-1 NLRP12 NME1 NMU NOD2 NONO NOP2 NOSTRIN NOTCH1 NOX4 NPAT NPC1 NPM1 NQO1 NR0B2 NR1H3 NR3C1 NR4A1 NR5A2 NRAS NRDE2 NRF1 NRG1 NSD3 NSUN6 NTRK2 NUDT16L1 NUMB NUPR1 OCLN OGA OGG1 OGT OMA1 ONECUT1 ORAI3 ORMDL3 OSCAR OSM OTC OVOL2 P2RX4 PACS1 PADI2 PAEP PAF1 PAK1 PAK2 PALMD PANX1 PARPBP PAX3 PAX6 PAX7 PAX8 PBRM1 PCBP1 PCBP2 PCDH11Y PCLAF PCYT1A PDE4A PDK1 PDPK1 PDX1 PELP1 PERM1 PEX5 PGF PGR PHB1 PHB2 PHLPP1 PIAS3 PIK3CG PIM1 PIN1 PINK1 PIWIL4 PKD1 PKHD1 PKM PKP2 PLA2R1 PLAUR PLG PLK1 PLK4 PLPP3 PML PNN PNPLA1 POR PORCN POU2F1 POU2F2 POU4F1 POU5F1 PPARA PPARD PPARG PPARGC1A PPARGC1B PPM1A PPOX PPP1R13L PPP2CA PPP3CA PPRC1 PRDM1 PRKAA1 PRKAG3 PRKCA PRKCD PRKCE PRKCG PRKCI PRKD1 PRKG1 PRKN PRL PRMT1 PRMT6 PRNP PROP1 PRR11 PSEN1 PSEN2 PSMB11 PSMD10 PSME3 PTAFR PTBP3 PTEN PTGER2 PTGER3 PTH PTHLH PTP4A1 PTP4A3 PTPN1 PTPN3 PTPRC PTPRF PTPRJ PTPRR PTS PTTG1 PUM1 PYCR1 QKI RAB11A RAB4A RABGEF1 RABL6 RAD21L1 RAF1 RALA RALGDS RANBP2 RAP1GDS1 RARA RARB RASAL2 RASSF1 RASSF5 RB1 RBBP8 RBCK1 RBL1 RBL2 RBM20 RBM5 RBMS3 RBX1 RC3H1 RC3H2 RCAN1 RCE1 RDH16 REL RELA RET RGMB RGS2 RHO RHOA RHOJ RICTOR RIGI RILP RIPK1 RIPK2 RNASEH2A RNASEH2B RNF146 RNF152 RNF181 RNF187 RNF43 RNH1 ROR1 ROR2 RORA RORC RPL19 RPS15 RPTOR RRAD RRAS2 RRM2 RRP15 RRP1B RTN4 RTN4RL2 RUNX1 RUVBL1 RXFP2 RXRA RXRB RYBP RYR1 S100A4 S100A6 S100A8 S100A9 S100P SAFB SAFB2 SALL4 SAMSN1 SAPCD2 SATB1 SAV1 SCRIB SDC1 SELPLG SEMA3A SENP2 SENP3 SENP7 SEPTIN9 SERPINA6 SERPINB7 SERPINC1 SERPINE1 SERTAD1 SETBP1 SETD1A SETD2 SFN SFRP1 SFRP4 SGPP2 SHARPIN SHH SIAH1 SIAH2 SIGLEC8 SIM1 SIN3A SIN3B SIRT1 SIRT2 SIX1 SIX2 SKIC2 SKP2 SLC12A6 SLC13A5 SLC15A4 SLC25A13 SLC27A2 SLC2A3 SLC30A5 SLC30A7 SLC7A2 SMAD1 SMAD3 SMAD4 SMAD7 SMARCA4 SMARCA5 SMARCB1 SMARCE1 SMC1B SMOC2 SMPD1 SNAI1 SNAI2 SNCA SND1 SNRK SNRPB SNX27 SOCS3 SOD1 SORL1 SOX4 SOX6 SP1 SP110 SPARC SPI1 SPOCK2 SPP1 SPRY1 SPRY2 SPTAN1 SPTBN1 SPZ1 SQSTM1 SRC SREBF2 SRF SRGAP1 SRGN SRSF1 SRSF2 SRSF3 SS18 SSTR2 ST14 ST6GAL1 ST6GALNAC1 STAG2 STAG3 STAR STAT1 STAT2 STAT3 STAT4 STAT5B STAT6 STING1 STK11 STK17A STK26 STOX1 STUB1 STX18 STX6 SUMO1 SUMO3 SUZ12 SYVN1 TAB1 TAC1 TAFAZZIN TAL1 TASL TBK1 TBX2 TBX3 TCF3 TCF4 TCF7L2 TEAD1 TEAD2 TEAD3 TEAD4 TERF2IP TERT TET2 TEX11 TFAP2A TFAP4 TFDP1 TFEB TFF3 TFPI2 TFR2 TFRC TGFA TGFB1 TGFBI TGFBR1 TGFBR2 TGIF1 TGIF2 TGM2 TGS1 THAP11 THBS2 THBS4 THRA THRAP3 THRB THY1 TIA1 TICAM1 TIFA TIMP3 TIRAP TKT TLCD3A TLE3 TLR2 TLR3 TLR4 TLR7 TLR9 TLX1 TNF TNFAIP3 TNFAIP8 TNFRSF1A TNFRSF1B TNFRSF9 TNFSF11 TNFSF13 TNFSF14 TNFSF15 TNK1 TOB1 TOPBP1 TOR1AIP1 TOX TP53 TP63 TP73 TPH1 TRADD TRAF2 TRAF3 TRAF3IP2 TRAF6 TRAP1 TREM1 TREX1 TRG TRIB1 TRIB3 TRPC4AP TRPM2 TRPS1 TSC1 TSC2 TSLP TUBB4A TWIST2 TXNIP TYK2 U2AF2 UBA1 UBA7 UBAP1 UBTF UCHL1 UCP1 UPF1 UQCC3 URI1 USF1 USP1 USP18 USP19 USP29 USP38 USP8 USP9X UXT VCAN VCP VDR VEGFA VHL VIM VSNL1 WBP2 WDR4 WNT1 WNT3A WNT4 WNT5A WRN WT1 WTAP WWTR1 XBP1 XIAP XRN2 YAP1 YARS2 YTHDF1 YWHAQ YWHAZ YY1 ZBP1 ZBTB10 ZBTB16 ZBTB17 ZBTB33 ZBTB7B ZC3H11A ZC3H12A ZEB2 ZFP36 ZFP42 ZFP91 ZMPSTE24 ZNF217 ZNF281 ZNF322 ZNF507 ZNF521 ZNF768

Column: mmc3.xlsx-H1975-Supplementary_Table_S3_IPA_upstream_analysis
Genes (838): ABL2 ACACA ACE ACLY ACOX1 ACP1 ACSL4 ACTB ACTG1 ACTL6A ADAM10 ADGRE2 AGA AGRN AGT AHR AIFM1 AK4 AKAP1 AKIP1 AKT1 AKT2 ALKBH5 ANGPT2 AP3B1 APBA1 APC APH1A APP AR AREG ARF1 ARG1 ARID1A ARID2 ARID3A ARL4D ARNT ARSA ATF3 ATF6 ATG5 ATIC ATM ATP13A2 ATP1A2 ATP5IF1 ATP7B ATXN1 AURKB AVL9 BACH1 BAP1 BARD1 BARX2 BAX BCL2L1 BCL6 BID BIRC2 BIRC6 BMPER BNIP3L BOK BPIFB1 BRCA1 BRD4 BTG2 BTK CA9 CAB39L CACNB4 CAPN3 CARM1 CASP4 CASR CAST CAVIN3 CCNA2 CCND1 CCND2 CCND3 CCNE1 CCNK CCR2 CD200R1 CD24 CD28 CD300LF CD33 CD3E CD40 CD40LG CD44 CDC25A CDK1 CDK12 CDK19 CDK2 CDK4 CDK5 CDK6 CDK9 CDKN1A CDKN2A CDKN2B CEBPA CEBPB CEBPD CENPF CENPL CENPN CERS2 CERS5 CHD4 CHD8 CHEK1 CHFR CHI3L1 CHIA CHUK CIB1 CIC CIP2A CITED2 CKAP2L CKS1B CLCN5 CLDN7 CLIC4 CLK3 CLOCK CLPB CLPP CLUH CNOT6L CNR1 CNTF COL11A1 COL18A1 COL5A1 COP1 COPS5 COPS8 COXFA4 COXFA4L2 CPT1B CPXM1 CREB1 CREBBP CREM CSF1 CSF2 CSF3 CSNK2A1 CSNK2A2 CSNK2B CST5 CTDNEP1 CTNNAL1 CUL1 CUL4B CUX1 CUX2 CXCR1 CYB561A3 CYBB CYLD CYP1A1 CYP24A1 CYTH1 CYTH3 DACH1 DBN1 DCDC2 DCK DDB2 DDIT3 DDX5 DEK DES DGKH DHPS DHRS9 DLL4 DMD DOCK8 DPY30 DSCAM DSCAML1 DYRK1A E2F1 E2F2 E2F3 E2F4 E2F5 E2F6 E2F7 E2F8 E4F1 EFNA2 EFNA3 EFNA4 EFNA5 EGF EGFR EGR3 EHMT1 EIF3E EIF3F EIF4A1 EIF4E EIF4G1 ELANE ELAVL1 ELP3 EP300 EP400 EPAS1 EPO ERBB2 ERBB4 ERC1 ERCC6 ERG ERVW-1 ESR1 ESR2 ESRRA ESRRG ETS2 ETV1 ETV3 ETV4 ETV5 ETV6 ETV7 EZH2 EZR F2 FAM168A FAM3B FBXL20 FBXO2 FBXW7 FDX2 FDXR FGF10 FGF12 FGF2 FGF4 FGF8 FGFR1 FGFR4 FH FIGLA FKBP10 FKBP1B FLCN FLT1 FLT3 FN1 FOLR1 FOS FOXC1 FOXF2 FOXM1 FOXO1 FOXO3 FOXP3 FSTL1 FUS G0S2 GAB2 GABARAP GABARAPL1 GABARAPL2 GADD45G GADD45GIP1 GAST GATA1 GATA4 GATAD2B GBP3 GCN1 GFER GGA1 GGA3 GLI1 GNA12 GNA15 GNAS GON4L GPR3 GPX1 GRN GRP GSK3B GSTA4 GZMA H1-6 H2AZ1 HAS1 HAVCR1 HCAR2 HDAC1 HDAC2 HDAC3 HDAC5 HELLS HEMK2 HES1 HES3 HGF HIC1 HIF1A HIVEP1 HJURP HNF1A HNF4A HNF4G HNRNPAB HNRNPH1 HNRNPK HOXA9 HOXB4 HOXC8 HOXD12 HRAS HSD17B12 HSF1 HSF2 HSPA4 HSPA8 HSPB1 HSPB3 HSPB6 HSPD1 HTT HYAL1 IBSP ID2 ID3 ID4 IFITM1 IFNA2 IFNB1 IFNG IGF1 IGF1R IGF2 IGF2BP2 IGFBP2 IKBKB IKBKG IKZF1 IL10 IL15 IL17A IL17D IL1A IL1B IL1RAP IL2 IL27RA IL2RG IL3 IL31 IL32 IL4 IL5 IL6 IL6R ILK IMMT ING1 INS INSIG2 INSR IPPK IREB2 IRF1 IRF2 IRF2BP2 IRF7 IRGM ISL1 JUN JUNB KAT2A KAT6A KCNIP1 KDM1A KDM3A KDM3B KDM4B KDM5A KDM5B KDM8 KITLG KLF2 KLF3 KLF5 KLF6 KLK4 KMT2E KRAS LAMA2 LAMA4 LAMP2 LAMTOR5 LAPTM4B LAS1L LDHB LDLR LGALS1 LGR4 LGR6 LILRB1 LIN28A LIN9 LMX1B LONP1 LPL LRPAP1 LRRC26 LRRFIP2 LSM1 MAGEA11 MAP2K1 MAP3K5 MAP4K4 MAPK1 MAPK10 MAPK14 MAPK8 MAPK9 MAPT MARCHF5 MASTL MAT1A MAX MBD2 MBD4 MBOAT7 MBTD1 MCM2 MCM3 MCM4 MCM7 MCPH1 MDGA2 MDM2 MDM4 MECOM MED1 MED15 MED28 MEF2D MEP1B MET METTL1 METTL21C MFAP5 MGA MGAT1 MINDY3 MITF MME MMP1 MMP3 MMUT MNT MOS MRAS MRTFA MRTFB MSC MTHFD2 MTOR MUC1 MUCL1 MXD1 MYB MYBL2 MYC MYCL MYCN MYH11 MYL2 MYO6 MYOD1 NAALADL2 NAB1 NAE1 NAMPT NANOG NCAM1 NCOA3 NDRG3 NDUFA13 NELFCD NELFE NEUROG1 NF1 NFE2L2 NFKB1 NFKBIA NFU1 NFYA NFYB NGF NGLY1 NKX2-3 NLRX1 NME1 NMU NODAL NOP2 NOTCH1 NOX4 NPC1 NPLOC4 NPM1 NQO1 NR1H3 NR3C1 NR4A1 NRAS NRDE2 NRG1 NTRK2 NUCLEOLIN NUPR1 OGA ONECUT1 ORC1 ORC2 OSM OTUD7B OTX2 OVOL2 PACS1 PANX1 PARP3 PAX3 PAX6 PAX8 PCBP2 PCLAF PDCD1 PDE6B PDK1 PELP1 PER2 PER3 PFKFB3 PGF PGR PHB1 PHF10 PHF12 PHF8 PI3 PIK3CA PIK3CD PIM1 PIWIL4 PKD1 PLA2R1 PLAUR PLD1 PLK1 PLPP7 PML POLDIP2 POU3F3 POU5F1 PPARA PPARG PPARGC1A PPARGC1B PPOX PPP1R13B PPP1R13L PRDM1 PRDM5 PRELP PRKAA1 PRKAG3 PRKAR1A PRKCD PRKCE PRKCG PRKCZ PRKDC PRL PRMT1 PRMT6 PRMT8 PRNP PRR11 PRTN3 PSEN1 PSEN2 PSMB11 PSMD10 PSME3 PTEN PTGDS PTGER2 PTK2 PTP4A1 PTPRR PUM1 QKI RAB1B RABL6 RAD21L1 RAF1 RAP1GDS1 RARA RASSF1 RASSF5 RB1 RBCK1 RBL1 RBL2 RBM20 RBM5 RBX1 RCE1 RECQL REL RET RGS2 RGS4 RHO RICTOR RIPK1 RIPK2 RNASEH2A RNASEH2B ROCK1 ROR1 ROR2 RORA RORC RPAP3 RPL23A RPS15 RPTOR RRAS2 RRP1B RUVBL1 RXRA RXRB RYR1 S100A6 S100A7 S100A8 S100P SAFB SAFB2 SALL4 SAPCD2 SATB1 SCIN SENP1 SENP2 SERPINA1 SERPINA6 SERPINB2 SERPINB7 SERPINE1 SETBP1 SF1 SGPP2 SHOX SIGLEC8 SIN3A SIN3B SIX1 SIX2 SKIL SLC13A5 SLC15A4 SLC27A2 SMAD2 SMAD4 SMAD7 SMARCA4 SMARCB1 SMARCE1 SMC1B SMOC2 SMYD1 SNAI1 SNRK SNRPB SOD1 SORL1 SP1 SP110 SP2 SPARC SPI1 SPRY1 SPRY2 SRSF1 SRSF3 ST8SIA1 STAG2 STAG3 STAT1 STAT3 STAT4 STAT6 STK11 STK17A STOX1 STUB1 STX18 SUZ12 SYNPO SYVN1 TAB1 TAFAZZIN TAL1 TASP1 TBX2 TCF3 TCF4 TCOF1 TEAD1 TEAD2 TERT TET3 TEX11 TF TFAM TFAP2A TFAP2C TFAP2E TFDP1 TFEB TFF2 TFRC TGFA TGFB1 TGM2 TGS1 TH THAP11 THOC1 THPO THRA TIA1 TICAM1 TIFA TJP1 TLE3 TLR7 TLX1 TMT1B TNF TNFRSF1A TNFRSF9 TNFSF11 TNFSF13 TNFSF13B TNIP3 TOB1 TOPBP1 TOR1AIP1 TOX TP53 TP53BP2 TP63 TP73 TRAF2 TRAP1 TRAPPC1 TREM1 TREM2 TREX1 TRIB1 TRIM24 TRPC4AP TRPM2 TRPS1 TRRAP TSC1 TSC2 TWIST1 TWIST2 TYK2 UBB UCP1 UFD1 UIMC1 UPF1 UQCC3 USP1 USP18 USP24 USP7 USP9X UXT VCAN VCP VDR VEGFA VHL VIM WBP2 WNT1 WNT2 WNT3A WT1 YAP1 YBX1 YWHAE YY1 ZBTB10 ZBTB17 ZBTB33 ZC3H11A ZC3H12A ZEB2 ZFP36 ZFP91 ZNF148 ZNF217 ZNF281 ZNF282 ZNF507 ZNF768

Column: mmc3.xlsx-HCC2935-Supplementary_Table_S3_IPA_upstream_analysis
Genes (1273): A2M AAMDC AATF ABCB6 ABCB7 ABL1 ABL2 ACAT1 ACKR3 ACOX1 ACP1 ACTB ACTL6A ACTR2 ADAM10 ADAMTS18 ADGRE2 ADIPOQ ADORA2A ADRA1A ADRA1D ADRA2B AGT AHNAK AHR AIMP2 AK4 AKT1 AKT3 ALDOA ANGPT1 ANGPT2 ANXA1 ANXA2 AP2A1 AP3B1 APBA1 APBB1 APC APH1A APLN APLP2 APOE APP AR AREG ARF1 ARG1 ARHGAP31 ARHGDIG ARID1A ARID3A ARID4A ARL4D ARNT ARNT2 ARRB1 ARRB2 ARSA ASPH ATAD2 ATF3 ATF4 ATF6 ATF7 ATG5 ATG7 ATIC ATM ATN1 ATP13A2 ATP1A1 ATP5IF1 ATP7B ATP8A2 ATXN1 AURKA AVL9 AZGP1 BACH1 BAHCC1 BAIAP2L1 BAP1 BARX2 BATF2 BAX BCL11A BCL6 BCOR BCS1L BEST4 BHLHA15 BHLHE40 BHMT BICC1 BID BLACAT1 BLOC1S5 BMAL1 BMI1 BMP10 BMP6 BMP7 BNIP3L BOK BPIFB1 BRAF BRCA1 BRD4 BSG BTG2 BTK BTRC C3AR1 C5 CA9 CALCA CAMKK2 CAPN2 CAPN6 CARM1 CASP2 CASR CAT CAV1 CBX3 CBX7 CCDC88C CCL2 CCL5 CCN1 CCN5 CCNA2 CCND1 CCND2 CCND3 CCNE1 CCNK CCNT1 CD2 CD200R1 CD24 CD28 CD36 CD38 CD3E CD4 CD40 CD40LG CD44 CDC25A CDC25B CDC73 CDCA8 CDH1 CDH16 CDK1 CDK12 CDK19 CDK2 CDK4 CDK5 CDK5RAP2 CDK6 CDK9 CDKN1A CDKN1B CDKN1C CDKN2A CDKN2B CDX2 CEACAM1 CEBPA CEBPB CEBPD CELF1 CENPF CENPL CENPN CENPX CETP CGA CH25H CHCHD10 CHCHD4 CHD1 CHD4 CHD8 CHEK1 CHEK2 CHFR CHI3L1 CHRM1 CHUK CIB1 CIC CIITA CINP CIP2A CIRBP CISH CKAP2L CKS1B CLCN1 CLCN5 CLDN2 CLDN5 CLDN6 CLDN7 CLIC4 CLK3 CLOCK CLPP CLTRN CLUH CNDP2 CNGA3 CNOT12 CNPY2 CNR1 COL18A1 COL5A1 COMMD1 COPS5 COPS8 CORO6 COXFA4 CREB1 CREBBP CREM CRTC1 CRTC2 CSF1 CSF1R CSF2 CSF2RB CSF3 CSNK1A1 CSNK2A1 CSNK2B CST5 CTBP1 CTBP2 CTNNB1 CTNNBIP1 CTSB CTSS CUEDC2 CUL1 CUL3 CUL4B CUX1 CUX2 CX3CL1 CXCL13 CXCR1 CYB561A3 CYB5R4 CYP11B2 CYP1A1 CYP24A1 CYP4V2 DACT3 DAPK3 DCN DDB1 DDIT3 DDX17 DDX28 DDX5 DDX54 DHCR24 DHPS DIAPH3 DICER1 DKK1 DLL4 DMD DNAJC3 DNMT1 DPP3 DPY30 DRAP1 DRC2 DRD2 DSC2 DSCAM DSTYK DUX4 DYRK1A DYSF E2F1 E2F2 E2F3 E2F4 E2F5 E2F6 E2F7 E2F8 ECD EDA EDN1 EDN3 EFNA1 EFNA2 EFNA3 EFNA4 EFNA5 EGF EGFR EGR1 EGR2 EHMT1 EIF2AK3 EIF2B1 EIF2B5 EIF2S1 EIF3F EIF4A1 EIF4E EIF4EBP1 EIF4G1 EIF4H EIF6 ELAVL1 ELL2 ELOVL3 ELP3 EMP2 ENKUR ENO1 EP300 EP400 EPAS1 EPCAM EPHA2 EPM2A EPO ERBB2 ERBB3 ERBB4 ERG ERN1 ERRFI1 ESR1 ESR2 ESRP1 ESRRA ETS1 ETS2 ETV1 ETV4 ETV5 EZH2 EZR F2 F2R F2RL1 F3 F7 FA2H FADD FAM117B FAM3B FANCG FAS FBXL20 FBXL4 FBXO2 FBXO31 FBXO32 FBXO44 FBXW7 FCHSD2 FDFT1 FEZF1 FGF1 FGF12 FGF19 FGF2 FGF21 FGF4 FGF7 FGF8 FGFR1 FGFR3 FGFR4 FH FHL2 FLCN FLI1 FLT1 FLT3 FN1 FOLR1 FOS FOSL1 FOXC1 FOXF1 FOXF2 FOXL2 FOXM1 FOXO1 FOXO3 FOXO4 FOXP3 FRS2 FTO FUS FZD7 FZR1 G0S2 GABARAP GABARAPL1 GABARAPL2 GADD45G GADD45GIP1 GALR1 GAST GATA1 GCDH GCG GCLC GCLM GCN1 GFAP GGA1 GGA3 GH1 GHRHR GJA8 GLI1 GNA12 GNA14 GNAQ GNAS GNL2 GNMT GNRH1 GON4L GPC3 GPD1 GPD1L GPER1 GPR15LG GPR3 GPR55 GPS2 GPX2 GRK3 GRN GRP GRPR GSK3B GSTA4 GSTO1 GTF2I GUSB H1-2 H1-6 H2AZ1 H2BC17 HAS1 HAVCR1 HBEGF HBP1 HCAR1 HCAR2 HDAC1 HDAC2 HDAC5 HELLS HEMK2 HERC2 HES1 HEXIM1 HFE HGF HIC1 HIF1A HIVEP1 HJURP HLX HMG20A HMGA1 HMGB1 HMGCR HMGXB4 HNF1A HNF1B HNF4A HNF4G HNRNPA1 HNRNPAB HNRNPK HOXA10 HOXA11 HOXA4 HOXA9 HOXB4 HOXC8 HOXD10 HOXD12 HR HRAS HSD17B12 HSF1 HSF2 HSPA4 HSPA5 HSPA9 HSPB1 HTT HUNK HUS1 HUWE1 HYAL1 IAPP ID2 ID3 ID4 IDH1 IFI16 IFITM3 IFNA2 IFNB1 IFNG IFT88 IGF1 IGF1R IGF2 IGFBP2 IKBKB IL10 IL11RA IL13 IL15 IL17A IL1A IL1B IL1R1 IL2 IL24 IL2RB IL2RG IL3 IL33 IL4 IL5 IL6 IL6R ILF3 ILK IMPACT INHA INPP5F INS INSIG1 INSIG2 INSR IPMK IQGAP2 IREB2 IRF2 IRF4 IRF7 IRGM IRS1 IRS2 IRX1 ITCH ITGA2 ITGA5 ITGB4 ITM2B JAM3 JMJD6 JUN JUNB KAT2A KAT2B KAT5 KAT6A KCNJ2 KCTD9 KDM1A KDM3A KDM3B KDM4B KDM5A KDM5B KDM8 KIF18B KIF23 KIF3A KIT KITLG KLB KLF1 KLF4 KLF5 KLF6 KLF8 KLHL2 KLK4 KLK6 KMT2E KPNB1 KRAS KRT14 LAMA4 LAMTOR5 LAS1L LATS2 LCAT LCK LCN2 LDHB LDLR LEP LEPR LGALS1 LGALS3 LIN28A LIN28B LIN9 LMNB1 LONP1 LOXL3 LOXL4 LPCAT1 LRAT LRIG1 LRP1B LRPAP1 LSM1 LSS LTA MACROH2A1 MAD1L1 MAFG MAGEA11 MAP1LC3B MAP2K1 MAP2K2 MAP2K4 MAP2K5 MAP2K7 MAP3K11 MAP3K14 MAP4K4 MAPK1 MAPK10 MAPK14 MAPK3 MAPK7 MAPK8 MAPK9 MAPT MARCHF5 MARCHF6 MASTL MAX MBD2 MBD4 MBNL3 MBOAT7 MBTPS1 MCM7 MCPH1 MDGA2 MDM2 MDM4 MECOM MED1 MED12 MED13 MED13L MED15 MED6 MEF2D MEMO1 MEN1 MEOX2 MET MEX3A MFAP5 MFN1 MFN2 MFSD2A MGA MIF MINDY3 MITF MMP1 MMP11 MMP12 MMP2 MMP3 MNT MOAP1 MOS MPG MPZ MRAS MRE11 MRTFA MRTFB MSGN1 MSN MSTN MTA1 MTBP MTDH MTHFD2 MTM1 MTOR MUC1 MUC3A MUC4 MUCL1 MUSK MXD1 MXI1 MYB MYBL2 MYC MYCBP MYCL MYCN MYH9 MYL2 MYLIP MYO1B MYO6 MYOD1 NAALADL2 NAE1 NAT8 NCAM1 NCAPD3 NCOA1 NCOA3 NCOA4 NDRG1 NDRG3 NDUFA13 NDUFAF3 NELFA NELFCD NELFE NEU3 NEUROG1 NF2 NFAT5 NFATC2 NFE2L2 NFIC NFKB1 NFKBIA NFU1 NFYA NFYB NGF NGFR NGLY1 NHERF2 NIBAN2 NKIRAS1 NKX2-1 NKX2-3 NLGN1 NME1 NMU NODAL NOTCH1 NOX1 NPAS2 NPAT NPC1 NPM1 NPPB NPSR1 NQO1 NR1D1 NR1H3 NR3C1 NR4A1 NR5A2 NRAS NRG1 NRG2 NRIP1 NSUN6 NTRK2 NUMB NUPR1 NUS1 OCLN OGA OGT OLA1 OMA1 ONECUT1 ONECUT2 ORAI3 OSBPL8 OSM OVOL2 P2RY2 PACS1 PAEP PAK1 PAK2 PALMD PARD6A PARP3 PAX3 PAX5 PAX6 PAX7 PAX8 PBRM1 PCBP1 PCBP2 PCDH11Y PCLAF PDCD1 PDCD10 PDE10A PDE8A PDHA1 PDK1 PDX1 PELP1 PER1 PER2 PER3 PERM1 PEX5 PEX5L PFKFB3 PGF PGR PHF10 PHF12 PIK3CA PIK3CG PIK3R1 PIK3R3 PIM1 PIM2 PIN1 PINK1 PKM PLA2R1 PLAG1 PLAUR PLCD4 PLD1 PLK1 PLSCR1 PML PMP22 PNN PNPLA1 PNPT1 POLR2A POLR2M POLR3G POR POU2F1 POU5F1 PPARA PPARG PPARGC1A PPARGC1B PPOX PPP1R13L PPP1R15A PPP1R1B PPP3CA PRDM4 PRELP PRKAA1 PRKAA2 PRKAG3 PRKCA PRKCD PRKCE PRKCI PRKCZ PRKN PRL PRLR PRMT5 PRMT8 PRNP PROCR PROM1 PRR11 PSEN1 PSEN2 PSMD10 PSMD14 PSME3 PTBP1 PTEN PTGER2 PTGES PTGES3 PTGS2 PTH PTHLH PTK2 PTP4A1 PTP4A3 PTPMT1 PTPRC PTPRR PTTG1 PUF60 PUM1 PXDN QKI RAB11A RAB1B RABL6 RAC1 RAC2 RAD21 RAD21L1 RAD50 RAF1 RALGDS RAP1GAP RAP1GDS1 RARA RARG RASSF1 RASSF10 RASSF7 RB1 RBBP4 RBBP8 RBCK1 RBL1 RBL2 RBM20 RBMS3 RBX1 RCE1 RDH16 REL RELA RELB RET RETREG1 RFX1 RGS2 RHEB RHO RHOA RHOC RHOJ RIPK1 RIPK2 RIPK4 RNASEH2A RNASEH2B RNF139 RNF187 RNF5 ROCK1 ROR1 ROR2 RORA RORC RPL11 RPL15 RPL22 RPL23A RPL5 RPRD1B RPS15 RPS6KA5 RPTOR RRM2 RRP1B RTN3 RUNX1 RUNX3 RUVBL2 RXRA RXRB RYBP RYR1 S100A6 S100A8 S100A9 S100P S1PR4 SAFB SAFB2 SALL4 SAPCD2 SAT1 SATB1 SBDS SCAP SCGB3A2 SCT SELENOH SEMA3D SEMA7A SENP1 SERPINA6 SERPINB7 SERPINC1 SERPINE1 SERTAD1 SETBP1 SETD1A SETD2 SFN SFRP1 SGK1 SGPP2 SH3TC2 SHBG SHH SHOX SIM1 SIN3A SIN3B SIRT1 SIRT2 SIRT6 SIRT7 SIX2 SIX4 SKIC2 SKIL SKP2 SLC13A1 SLC13A5 SLC15A4 SLC25A13 SLC27A2 SLC2A3 SLC39A14 SLC39A8 SLC4A1 SLPI SMAD7 SMARCA4 SMARCB1 SMARCE1 SMC1B SMOC2 SMTNL1 SNAI1 SNCA SND1 SNRK SNRPB SNX6 SOAT1 SOCS1 SOCS7 SOD1 SORL1 SOX17 SOX2 SOX6 SOX7 SP1 SP110 SP3 SP4 SPARC SPI1 SPOCK2 SPOP SPP1 SPRY1 SPRY2 SPZ1 SRC SRD5A1 SREBF1 SREBF2 SRF SRGAP1 SRPK1 SRSF1 SRSF2 SRSF3 SS18 ST6GAL1 ST8SIA1 STAG2 STAG3 STAM STARD5 STAT1 STAT2 STAT3 STAT4 STIM1 STK11 STMN1 STOX1 STRAP STUB1 STX18 STX6 SULT2B1 SUZ12 SYVN1 TAF4 TAFAZZIN TAL1 TARDBP TASL TASP1 TBX2 TBX3 TCF12 TCF3 TCF4 TCF7L2 TCOF1 TEAD1 TEAD4 TERT TET1 TET2 TET3 TEX11 TF TFAP2A TFAP2C TFAP4 TFDP1 TFE3 TFEB TFF2 TFRC TGFB1 TGFB3 TGS1 THBS2 THEM6 THOC1 THPO THRA THRB TIA1 TINCR TKT TLCD3A TLE3 TLX1 TMBIM6 TNF TNFAIP8 TNFRSF9 TNFSF11 TNFSF13B TOB1 TOP1 TOP2A TOP2B TOPBP1 TOR1AIP1 TOX TP53 TP63 TP73 TPH1 TRAF2 TRAF3 TRAF4 TRAP1 TRAPPC1 TRDN TREM1 TREX1 TRIB3 TRIM2 TRIM24 TRIM32 TRIM37 TRIM58 TRIM63 TRPC4AP TRPS1 TRPV2 TRRAP TSC1 TSC2 TSLP TUBB4A TWIST2 TXNIP TYK2 U2AF2 UBA1 UBR5 UCHL1 UCP1 UHRF2 UPF1 UPF2 UQCC3 URI1 USF1 USP1 USP12 USP14 USP19 USP28 USP29 USP35 USP36 USP7 UXT VDR VEGFA VHL VIM VRK1 WAPL WASF1 WASHC1 WBP2 WDR5 WNT1 WNT3A WT1 WTAP WWTR1 XBP1 XRN2 YAP1 YBX3 YWHAE YWHAG YWHAQ YWHAZ YY1 ZBED6 ZBTB17 ZBTB33 ZBTB7B ZC3H12A ZC3HAV1 ZEB1 ZFP36 ZFP42 ZFP91 ZHX2 ZIC2 ZMIZ2 ZNF217 ZNF276 ZNF281 ZNF322 ZNF350 ZNF507 ZNF750 ZNF768
